Paper: PMC6835360
Source: Rummagene, which extracts columns of genes from supplementary tables. Genes are given as human symbols even where the study used another organism, and not in the table's order.

Column: polymers-11-01629.nxml--Component_Number_on_Fitted_C_1s_Spectrum
Caption: on the binding energy shifts reported in [35]. The model components are characterized in **Table 2**  Assignment of the C 1s components applied to the fitting procedure of high-resolution XPS C 1s spectraC1C2C3C4C5C6
Genes (5): C2, C3, C4A, C5, C6
